Paper: PMC12666088
Source: Rummagene, which extracts columns of genes from supplementary tables. Genes are given as human symbols even where the study used another organism, and not in the table's order.

Column: jitc-13-11-s002.xlsx-table6-Supplementary_Table_6_Signature_genes_of_LAMP_DC_and_CD4_Trm_CXCR6
Genes (182): ADAM12 ANKRD33B ANTXR2 ANXA6 ANXA7 AOC1 ARAP2 ARHGAP10 ATF4 ATP11C B2M BASP1 BCL2A1 BCL2L11 BCL3 BHLHE40 BIRC3 BTG1 BTN2A2 C6orf62 CCL19 CCL22 CCNG2 CCR7 CD200 CD40 CD44 CD83 CDKN1A CEP135 CEP350 CERS6 CFLAR CHD3 CHST7 CLIC2 COL1A2 CSF2RA CSF2RB CST7 CXCL9 CYRIA DAPP1 DLGAP4 DSG2 DUSP4 DUSP5 EBI3 EPSTI1 ERICH1 ETV3 FAM20A FBXO27 FNBP1 FOXN2 FSCN1 GABARAPL2 GBP1 GBP4 GCSAM GPR157 GPX4 GRSF1 GSN GSTP1 H2AZ1 H6PD HIVEP1 HLA-A HLA-F ICAM1 ID2 IDO1 IER3 IER5 IL32 IL6ST IL7R INSM1 IRF1 ISCU JAK1 KDM2B KIF2A KLF6 LAD1 LAMP3 LIMCH1 LRRFIP2 LRRK1 LSP1 LY75 LYST MAP3K14 MAP4 MARCKS MARCKSL1 MED13L MGLL MOSPD2 MREG MYL6 NABP1 NAP1L1 NAV1 NCCRP1 NET1 NFE2L1 NFKB1 NFKB2 NFKBIA NGFR NMRK1 NR4A3 NRP2 NUB1 P2RY10 P2RY8 PALM2AKAP2 PIM2 PLEK PLXNC1 PMAIP1 PNKD PNRC1 POGLUT1 PPA1 PPM1K PSD3 PTPN1 RAB30 RAB8B RAB9A RAP2B RASSF4 RDX REL RELB REPIN1 RFTN1 RGS1 RNF19B RPS27L RUFY3 S1PR1 SAMSN1 SH3PXD2A SINHCAF SLAMF7 SLC22A23 SLC7A11 SLCO5A1 SNN SNX11 SOX4 STK4 SYNGR2 SYNPO SYNPO2 TBC1D4 TFPI2 TMCC3 TMEM176A TMEM176B TMSB10 TNFAIP2 TNFAIP3 TNFRSF11A TRAF1 TRAF5 TRAFD1 TREML1 TRIP10 TSC22D2 TUBA1C TUBB TUBB6 TXN USP12 VOPP1 ZFP36L1 ZMIZ2

Column: jitc-13-11-s002.xlsx-table6-Unnamed_1
Genes (241): AAK1 ACTN4 ADAM19 ADARB1 AHNAK AKNA ANKRD12 ANTXR2 ANXA6 APOBEC3C APOBEC3G APOBEC3H APOL6 ARAP2 ARHGAP35 ARID5B ARL4C ATP2A3 ATP2B4 ATRX ATXN1 B2M BCL11B BCL2L11 BIRC6 BTG1 BTN3A1 BTN3A2 BUB3 C12orf75 CAPZB CCDC88C CCL5 CCR2 CCR5 CD2 CD247 CD28 CD3D CD3E CD3G CD4 CD40LG CD44 CD48 CD5 CD52 CD6 CD82 CD96 CD99 CDC42EP3 CDKN1B CDR2 CHD3 CLEC2D CNN2 CRIM1 CST7 CTLA4 CTSC CXCR3 CXCR6 DENND2D DIAPH1 DIP2A DNAJB1 DNAJC1 DUSP16 DYRK2 EEIG1 EMB EML4 EOMES EPS15 ETS1 F2R FAM107B FAM78A FAS FCMR FHIP2A FNBP1 FOXO1 FYB1 GATA3 GBP4 GBP5 GFI1 GIMAP4 GIMAP6 GIMAP7 GMFG GNG2 GOLGA8B GPR174 GPR183 GPR68 GPRIN3 GRAP2 GZMA GZMH GZMK HBA2 HBB HELZ HLA-A HLA-F HMGB2 HNRNPLL HOPX HS3ST3B1 ICOS IKZF3 IL2RB IL2RG IL32 INPP4B IQGAP2 ITGAL ITK ITM2A JPT1 KAT2B KIAA0040 KLF6 KLRB1 KMT2A LAT LAX1 LBH LCK LCP2 LEPROTL1 LIMA1 LPXN MACF1 MAF MAN2A1 MFHAS1 MLLT6 MT1X MT2A MYCBP2 MYH9 MYL12B NCOR2 NEDD9 NFATC2 NFATC3 NHERF1 NLRC3 OASL OPTN ORMDL3 P2RY10 PARP8 PBXIP1 PDCD1 PDE7A PFN1 PHIP PHTF2 PIP4K2A PLAAT4 PPDPF PPP1R18 PRDM1 PRKCH PRR5L PSMB9 PSME4 PTGER4 PTP4A2 PTPN4 PYHIN1 RABGAP1L RAC2 RASAL3 RASGRP1 RBL2 RESF1 RFLNB RGCC RGS1 RNF19A RNF213 RORA RPS26 SAMD3 SASH3 SEL1L3 SEPTIN9 SH3BGRL3 SH3KBP1 SIT1 SKAP1 SLA2 SLAMF1 SLAMF6 SLC4A7 SLF1 SLFN12L SLFN5 SMAD7 SMC4 SPOCK2 ST8SIA1 STING1 STK10 STK17A STOM SUB1 SUN2 SYNE1 SYNE2 SYNRG SYTL2 TAP1 TBC1D10C TBC1D4 TC2N TENT5C TERF2IP TGFBR3 THEMIS TLK1 TMX4 TNFAIP3 TNFAIP8 TOX TRAF5 TRAT1 UTRN WIPF1 WNK1 ZBTB38 ZC3HAV1 ZFYVE28 ZNF101 ZNF831

Column: jitc-13-11-s002.xlsx-table6-Unnamed_2
Genes (223): ACTN4 ACTR2 AHNAK AKNA ALOX5AP ANXA2 APMAP APOBEC3C APOBEC3G APOBEC3H APOL6 ARAP2 ARHGAP18 ARHGAP26 ARHGAP35 ARHGAP9 ARRDC3 ATP2B4 ATXN1 BCL2L11 BTN3A1 C12orf75 CAPZB CBLB CCL4 CCL5 CCR2 CCR5 CD2 CD4 CD44 CD5 CD6 CD74 CD81 CD84 CD96 CD99 CDC42EP3 CHST12 CLEC2D CLIC1 CMIP CNOT6L COTL1 CRIM1 CST7 CTLA4 CTSC CTSD CXCR3 CXCR4 CXCR6 DIAPH1 DIP2A DNAJB1 DNAJC1 DUSP2 E2F3 EFHD2 EIF4G3 EMB EOMES EPS15 EVI2B F2R FNBP1 FOXN3 FRMD4B GALNT1 GAPDH GBP5 GFI1 GIMAP7 GLIPR1 GNAS GNG2 GPR174 GPR68 GPRIN3 GZMA GZMH GZMK GZMM HBA2 HBB HCST HELZ HLA-A HLA-C HLA-DPA1 HLA-DPB1 HLA-DRB1 HLA-F HMGB2 HNRNPLL HOPX HSPA1A HSPA1B ICOS ID2 IFI16 IFNGR1 IKZF3 IL10RA IL2RB IL32 INPP5D IQGAP1 IQGAP2 IRF1 ITGAL ITGB2 ITM2A ITM2C JAML JUN KIF21A KLF6 LAPTM5 LASP1 LBH LCP1 LCP2 LGALS1 LSP1 MACF1 MAF MAN2A1 MSN MT1E MT1X MT2A MYL6 MYO1F MYO5A NAA50 NCKAP1L NEDD9 NFATC2 NFATC3 NHERF1 NIBAN1 NIN OASL P2RY10 PALM2AKAP2 PARP8 PDCD1 PDE7A PFN1 PHTF2 PIK3CG PIP4K2A PLAAT4 PLEK PPP3CA PRDM1 PREX1 PRF1 PRR5L PSMB9 PSME4 PTGER4 PTMS PTP4A2 PTPN22 PTPRJ PYHIN1 RAB27A RAB37 RAB8B RABGAP1L RASAL3 RBL2 RBPJ RESF1 RGS1 RNF213 RUNX3 SAMD3 SAMD9L SASH3 SEL1L3 SH2D1A SH3BGRL3 SH3KBP1 SKAP1 SLA2 SLAMF1 SLAMF6 SLAMF7 SLC4A7 SLF1 SLFN5 SLK SMAD7 SMC4 SNX18 SRGN ST8SIA4 STK10 STK17A STOM SYNE1 SYTL2 TBX21 TC2N TENT5C TGFBR2 TGFBR3 THEMIS TMEM50A TMSB4X TMX4 TNFAIP3 TNFRSF1B TOX TTN UTRN WIPF1 WNK1 ZBTB38
